Source: Rummagene, which extracts columns of genes from supplementary tables. Genes are given as human symbols even where the study used another organism, and not in the table's order.

Genes (6): IL6, IL1B, IL17A, IL10, IL4, TNFSF11
Column: fimmu-03-00077.pdf-8-cytokines

Paper: PMC3342288
